Paper: PMC4130520
Gene lists read by software from the paper's tables and supplementary files (Rummagene). Names were converted to human gene symbols, whatever the organism studied; row order is not kept.

Column: pone.0103133.s003.doc-0-Gene_name
Caption: loss and TNC, a novel causative gene for ADNSHL identified in our previous research (**Table S1**)  The non-syndromic autosomal dominant genes captured. (DOC)  Click here for additional data file
Genes (25): ACTG1, CCDC50, COCH, COL11A2, CRYM, DIAPH1, DSPP, EYA4, GJB2, GJB3, GJB6, GSDME, KCNQ4, MYH14, MYH9, MYO1A, MYO6, MYO7A, POU4F3, SLC17A8, TECTA, TJP2, TMC1, TNC, WFS1

Column: pone.0103133.s003.doc-0-Locus_of_recessive_NSHL
Caption: loss and TNC, a novel causative gene for ADNSHL identified in our previous research (**Table S1**)  The non-syndromic autosomal dominant genes captured. (DOC)  Click here for additional data file
Genes (7): COL11A2, GJB2, GJB6, MYO6, MYO7A, TECTA, TMC1

Column: pone.0103133.s003.doc-0-Locus_of_dominant_NSHL
Caption: loss and TNC, a novel causative gene for ADNSHL identified in our previous research (**Table S1**)  The non-syndromic autosomal dominant genes captured. (DOC)  Click here for additional data file
Genes (19): CCDC50, COCH, COL11A2, DIAPH1, DIAPH3, DSPP, EYA4, GJB6, GRHL2, GSDME, MYH14, MYH9, MYO1A, MYO6, MYO7A, POU4F3, SLC17A8, TJP2, TMC1
